Paper: PMC10964613
Source: Rummagene, which extracts columns of genes from supplementary tables. Genes are given as human symbols even where the study used another organism, and not in the table's order.

Column: 12964_2024_1565_MOESM11_ESM.docx-0-Gene_Name
Genes (8): CCL2, CXCL1, CXCL8, CXCR2, HPSE, HYAL1, MMP2, MMP9
